Paper: PMC11250874
Gene lists read by software from the paper's tables and supplementary files (Rummagene). Names were converted to human gene symbols, whatever the organism studied; row order is not kept.

Column: main.nxml-Table_3-No
Genes (8): C2, C3, C12orf57, C9, C4A, C5, C6, C7
